Source: Rummagene, which extracts columns of genes from supplementary tables. Genes are given as human symbols even where the study used another organism, and not in the table's order.

Genes (5): CD86, ICAM1, IL6, NLRP3, PTGS2
Column: marinedrugs-23-00245.nxml-Table_1-Gene; marinedrugs-23-00245.nxml-Table_2-Gene

Paper: PMC12193997
